Source: Rummagene, which extracts columns of genes from supplementary tables. Genes are given as human symbols even where the study used another organism, and not in the table's order.

Genes (7): GYPA ITGA2B TF PTPRC CEACAM8 NT5E CD14
Column: 41598_2024_Article_56841.nxml-Table_1-Flow_cytometry

Paper: PMC10944842
